Gene lists read by software from the paper's tables and supplementary files (Rummagene). Names were converted to human gene symbols, whatever the organism studied; row order is not kept.

Genes (9): METTL3 IGFBP1 YTHDC1 FTO RBM15 RBM15B IGFBP3 WTAP HNRNPC
Column: 12920_2022_Article_1429.nxml--Gene
Caption: analysis, and observed that the consensus is highly stable at a K value of **2**  p values and confidence intervals for the differential expression of 9 m6A regulators between m6AclusterA and m6AclusterBMETTL3WTAPRBM15RBM15BYTHDC1HNRNPCIGFBP1IGFBP3FTO

Paper: PMC9805027
